Paper: PMC5356535
Gene lists read by software from the paper's tables and supplementary files (Rummagene). Names were converted to human gene symbols, whatever the organism studied; row order is not kept.

Column: oncotarget-07-68012.nxml--RBsig_functional_signature
Caption: [3]. One of the main functions of Rb on cell cycle is repression of E2F**1**  Genes included in the RBsigPIF1NDC80ASPMDEPDC1NEIL3SGOL1KIFC1MCM7MKI67TTKKIF14OIP5NUSAP1ASF1BFAM64AMND1STILRRM2PRC1ANLNFANCISKA1SKA3MCM4ARHGAP11AKIF15AUNIPCENPWNUF2
Genes (29): AURKA, AURKB, BIRC5, BLM, BUB1, CCNA2, CDC20, CDC45, CDCA3, CDCA5, CDCA8, CENPA, CENPI, CEP55, CLSPN, EXO1, FOXM1, KIF2C, KIF4A, MCM10, MYBL2, ORC1, PLK1, POLQ, RAD54L, TICRR, TPX2, TROAP, UBE2C

Column: oncotarget-07-68012.nxml--Unnamed_1
Genes (28): BUB1B, CCNB2, CDC25A, CDKN3, CDT1, CENPE, CENPM, CENPN, CENPO, CHEK1, DEPDC1B, DLGAP5, GTSE1, KIF11, KIF20A, KIF23, KIF4B, MELK, MTFR2, NCAPH, ORC6, PKMYT1, PTTG1, PTTG2, RAD51, SACK1D, SPC25, TRIP13

Column: oncotarget-07-68012.nxml--Unnamed_2
Genes (29): ANLN, ARHGAP11A, ASF1B, ASPM, AUNIP, CENPW, DEPDC1, FANCI, KIF14, KIF15, KIFC1, MCM4, MCM7, MKI67, MND1, NDC80, NEIL3, NUF2, NUSAP1, OIP5, PIF1, PIMREG, PRC1, RRM2, SGO1, SKA1, SKA3, STIL, TTK
